Source: Rummagene, which extracts columns of genes from supplementary tables. Genes are given as human symbols even where the study used another organism, and not in the table's order.

Genes (1792): B3GAT2 ME3 AKR1B1 ATP5PD ALG6 BAG1 MAPK7 MYC JAK1 B3GNT3 ACADSB TST CD40 PTGS2 PRL IL7 DUSP6 CCND2 NTPCR UBE2E1 RPS6KA6 HSD17B8 ADH7 ADA IL20 CACNA2D4 POLG MAP3K13 BMP7 AKT1 CYP2J2 TNFSF9 HIBCH CCR8 DGAT2 ALDH1A2 RAF1 TNFRSF8 HPSE HSPA4L ACO1 SAT2 P4HA3 CYP2A13 PTPN7 ATP6V1G1 PIK3C3 IL21R ATP5ME ITPK1 FGFR4 CACNG3 GSTZ1 MAPK8 CNDP1 GALNT8 ACSL1 EPHX2 MAPKAPK2 MCAT TGFB1 NOS1 LEPR NDUFV2 SPTLC2 UBQLNL ETNK2 SEC13 CCL20 MAP3K7 FGF5 PPCS RNF5 ACKR3 KYAT1 SDHA HPD FCSK MAOA CYP3A43 SEC62 PTPN5 SMPD3 NTF3 EDEM1 COX17 TKT CSGALNACT1 CES5A CACNG2 GHR PLEKHO2 FLT3LG PHOSPHO2 AHCY ENO3 SOCS1 EXTL2 GMPPB IL12B DNAJC1 HSD11B2 DBH NDUFA6 ACAT1 CACNA1H ACADL MT-ND2 APIP IL2RB PCYT1A IL9 BCO1 NGF AMY1C PPP3CC NDUFA1 DGKI LPCAT1 PIAS1 EIF2AK2 TNF CCL18 FGF9 UGCG SDHC MAN1C1 PLAA SIL1 ST3GAL4 ATF6B GAPDH LIPT2 CTH LMAN1 CXCL8 HSPH1 ALPL PLCD1 DUSP10 CCND3 PPA1 IFNA7 FGF16 B3GALT4 MAT2B SYNJ2 NRAS DCK FLT3 CXCR2 PPA2 TNFRSF10C AK2 EXTL3 PCYT2 HSPA5 CDS2 NNT MT-ND4L DLST AFMID GALNT3 GLCE CBR1 HSPA6 HSP90AA1 CYP4A11 GSS POLE3 CRLS1 PRPS1L1 TNFSF13 TRAM1 CSF2RA COX7B PRPS1 PAFAH1B2 CHKB MAP2K7 AK7 CYP7A1 SGPL1 ADI1 GCLC ASMT IL13RA2 PIGF BRAF SARDH CMPK2 CACNG5 JUND MBTPS2 UQCRH PRODH2 MRI1 MAP2K1 PNMT TNFRSF4 SPRY2 PLD1 COX7C CACNB1 AASS HMGCS2 H6PD PDHA2 CCR10 PFKM MTAP LALBA PDXK DHFR CDIPT MGLL CCL3 SEC24D BDNF NOS2 CXCL2 POLR3H MGAT1 LTBR ALAS2 EGFR POLR3D RASGRP3 PDIA4 POLR1B PRDX6 FGF17 GALNT6 UPB1 COX6A1 PNPLA3 DBT MET CRK IDH2 HK2 HMGCR MECOM FGF3 IL23R IFNW1 ST8SIA5 FUT5 TNFSF14 POLD2 TUSC3 ADH1B TYMS HYOU1 CYP3A4 SAR1A MARCHF6 MAPT CACNG1 PHGDH NDST4 PIGQ CCL24 GALNT4 UPP2 FGF23 GPT ALOX12 GK MGAT3 ENPP3 EPRS1 COX6A2 COX4I2 MAPK13 NDUFS6 ALDH3B2 MAP2K2 MAP3K14 FTCD PLCZ1 ATP6V1A CCL25 PIP5K1A RELT TRIT1 NME5 ACAT2 ATP6V0D1 CCL16 IFNG B4GALT2 POLR2C GGT5 CYP11A1 GALNT17 LCLAT1 GALNT14 IFNA8 ELK1 COX7A1 DNMT1 IL6R NTRK2 PLPP2 CYP27A1 UPP1 ATP5MC3 TBXAS1 LDHA LIFR CD27 MGAT4A SHMT1 BMP2 PIAS4 GCNT1 B3GAT1 PLA2G4E ACSM1 BPGM FUT6 NDUFS3 GALNT15 ALG11 SPTLC3 AADAT UBE2D1 MTHFD1L MAPK8IP3 GAMT CXCR3 TCIRG1 ATF6 ALDOA ASAH1 MGAT4C CBLB PNLIPRP2 DGUOK CSH1 PPP3CA AGXT PIGC LIF CEPT1 COX11 ALG10B TNFRSF18 NFE2L2 GAL3ST1 PIK3CD HYAL3 ST3GAL6 CYP2A7 DGKB CAPN1 B4GALT3 HSPB1 HK3 DNAJA2 MAP4K2 UGGT2 PGP PTPN11 CCR4 MRAS PNLIPRP3 ALDH9A1 ATP6V1G3 ADK BCL2L1 FBP1 TK1 IL12A INPP5A FPGT CISH MAN2A2 PPP3R2 NMNAT2 ECSIT ECHS1 SMPD2 IMPDH2 REV3L ALG1 TNFRSF11A MAP4K3 SGMS1 TGDS DPYD ALOX15 SPHK2 COQ5 MAPK8IP1 CXCL9 PIGU CXCL12 ALAS1 AGPAT3 TPO FPGS IL18RAP GLUD1 ALPI CXCL14 IL24 ELK4 NDUFA3 PIK3C2G AKR1D1 MVK CSGALNACT2 TRAF2 FGF11 ALDH3B1 ACACB ACACA ATP6V0A1 CHPT1 INPP1 PAK1 DDIT3 UBE2J1 PGAM1 SOCS5 GOT1 PCCA IVD GANAB NNMT ATP5MF CACNG4 CXCR4 SLC33A1 PLCD4 B3GALT5 CYP4F2 CHSY1 IL17RA PRLR CSF3R CYP2C18 DERL3 ALPP GH1 TNFRSF1A UGT2B10 ALG8 PIK3C2B STAT1 TNFRSF6B GNPDA1 HADH COX5A STAT4 ITPKB POLD4 IDO1 AGPAT2 GALC SDHD PIGP MVD TPH2 GATM MAP3K20 EGF FGF18 PLA2G12A UBQLN1 MAT2A ADSS2 PLA2G2A IMPDH1 TAT GLDC KYNU AMPD1 CXCR5 CBL GALNT18 CDS1 TNFRSF21 GK2 HK1 GAPDHS POLA1 POLR3K GUSB MAN2A1 FGF8 IL10 SRM CSF1 AGXT2 GNA12 FUT9 ACO2 AANAT RRAS CACNA1D PAPSS2 HEXB AMHR2 RASGRP1 MKNK2 ALG12 B3GAT3 NDUFS7 ALG2 SOS1 ST6GALNAC1 FASLG MAOB PIGW FGFR2 PPCDC OSMR TAOK1 SHMT2 RAD23B COXFA4 DNAJC5G PRKCG PGD SPTLC1 GLS2 CCL5 GCLM PIGO RAPGEF2 MDH2 MAP3K12 PDHX PPP3CB PIK3R3 FGF6 GFPT2 CACNA1C IFNA2 FUT1 UMPS ST6GALNAC4 PDHA1 MCCC2 NDUFC1 PIGL B4GALT4 OXSM FUT7 PLPP3 GALNTL6 FGF7 UGT1A8 FDFT1 CCL13 NDUFA11 KDSR STAM POLR3G CDA NDUFS1 PIP5KL1 FAH NT5M CUL1 ATP6V1E2 CAPN2 PNLIPRP1 IDS GRB2 AK1 PNP HSPA1L SKP1 HPRT1 GLUL ACSL6 THTPA MAPKAPK3 NDUFB5 AMFR HKDC1 PI4K2A ACSBG2 YOD1 GCNT4 SSR4 GFPT1 CYP17A1 CACNA2D3 MAP4K4 ASL ALOX15B IL1R1 ABO IFNK RBX1 NME3 ATP6V0D2 CYP11B2 NDUFB11 INHBE ALPG COQ6 FGF12 CYP8B1 PFKP CRYAA ALOX12B ALDH6A1 GGT1 JUN DCT PYCR1 HAAO DCXR B3GNT6 ALG10 LHPP ENO1 PGM2 PLPP1 DAD1 RAC2 B3GNT2 UBE2E3 HMGCL ATP4A BCAP31 MCEE IRF9 PRKACG AMACR ITPA CCND1 EXT2 CX3CR1 HDC HADHA POLD3 ARG2 DERL2 MT-ND5 PRKACA DGKG PYCR2 ATP5MC1 NDUFA13 FGF14 ASS1 RASA1 ACSL4 NADSYN1 FOS ACER2 AGPS DNAJB12 STAT2 HADHB PEMT B3GALT2 CCR7 CACNB2 DGKE BHMT OSM CCL26 B4GALT7 INHBA PRIM2 FLT1 RDH11 CCL23 ERO1B MT-CO3 DEGS1 TKTL2 DERL1 ALAD PAFAH1B3 ETNK1 UGT2B4 TNFSF12 INPP5E PIGB GALNT2 COQ3 IL13 SEC24B G6PC2 MDH1 ACSM4 CCL17 GNS FGF19 STUB1 SEC24C CYP1A1 IFNAR2 EPO LIPT1 KDR ALG3 PGS1 ATP6V1C1 NFKB1 IFNA16 NME2 CYP11B1 PPAT CXCL11 CYP21A2 CHP2 SEC61B IL11 CKB TNFRSF25 DNAJC10 DLAT MBOAT2 PIK3R2 CYP2C9 PCCB LPCAT2 CCL22 TP53 ATP5F1C RDH8 PIGA IL20RA GPAM NDUFB8 CACNA2D2 GNE COX6B1 CYP19A1 CES1 IL22 AOC2 POLR2J BDH2 STT3A SEC24A GPAT4 CCL19 ACAA2 IL2RG CHKA GMPPA PON2 SDS PIP5K1C SEC31A P4HB NDUFS8 PRPS2 IL10RA CEL IL22RA2 PDGFC MAN1B1 POLE4 POLR2D PIGV IL25 GLUD2 CKAP4 SEPHS2 FGF20 TAOK2 CXCR1 PYCR3 PGAP1 RPS6KA2 DUSP2 POLR2E INPP5J ATP4B AGPAT1 MAPK12 TNFSF18 ALDH3A1 RPS6KA1 PLA2G2D FUT4 CRLF2 IDH3B CCL2 FGF10 PLA2G2E TXNDC5 B4GALT6 HGF ATP5MC2 AMD1 INHBC HSPA8 POLR2H TPI1 IL21 DPYS NAGS IL26 ENPP7 PI4KA CACNA1F RAC3 LEP SEC31B UROC1 ALG13 CSF1R NGLY1 MAPK14 NMNAT1 TYRP1 BCAT2 LDHB HMBS IKBKG MTHFS BAG2 LCT IL3 PKLR MGAM PC SOCS2 STAT3 SUCLG2 AMT COQ2 PRKCB DGKD ATP5PF MAP2K5 STK4 HGD CD70 ALDH3A2 MKNK1 BMPR1A GBGT1 HSD3B7 CHPF2 ACADVL P4HA2 PIGH IDUA SEC61G CPOX EPOR SEC23B GAA PI4K2B FLNC MLYCD POLR1A ADSS1 CACNA1S PGK2 ALDH4A1 MAP3K5 IL2 CD14 FLNB NT5C3A MAPK3 B3GNT5 RPS6KA5 VEGFC CXCL16 IL18 SSR2 LMAN2 SCLY IMPA1 FDPS HSD17B10 UBE2D3 PTGDS ADSL GALNT1 XYLT1 MAP3K2 PIGM NAT1 CMAS TDO2 ALDOB NDUFV1 UQCR10 COASY PRKCSH CXCL1 RASA2 SLC27A5 NDUFS2 DHRS9 MAP3K6 UGT2A1 EDAR TNFSF4 MT-ATP6 GLS PIGX EDEM2 DUSP8 PIK3CA MAPK8IP2 SOS2 MPI TNFRSF9 STAT6 UBQLN2 LTA SELENOS ACOX2 CTF1 KYAT3 ATF4 MSMO1 TNFSF11 IL17RB NDUFS4 PLA2G2C PCK1 DGKZ MT-ND4 POLR3A CKMT1A FUT8 NAGLU GBA1 DHCR24 POLR2A POLR3B LAP3 DHRS3 ST3GAL3 ST6GAL1 POLA2 NDUFB9 PANK1 SPR CACNA1B CCL1 KHK PPP3R1 TNFRSF10B ACADM VCP NF1 ADH1C ACSS1 INHBB PAFAH2 TM7SF2 CCL11 GANC PPBP IFNLR1 TNFRSF17 RPN2 PLCB3 LTA4H TALDO1 CACNG8 DPM1 CCL15 UGT2A2 ST6GALNAC5 POLR3C AOX1 SPRED1 BCKDHB CCL14 POLR2B TNFRSF14 EDA2R UPRT SELENOI GALK1 CKMT2 ALG14 IL17A HSD17B4 MTHFD1 ERO1A RRM2 HSD3B2 PDIA3 MTHFD2 XBP1 C1GALT1 PTS ATP6V1G2 RPN1 TNFRSF11B COX8A LSS CACNA1G GALK2 ACADS DUT NDST2 DNAJC5 ADO POLR2I UAP1 GCNT2 PTPRR GCH1 ERN1 ACSS3 CDC25B MAX NFKB2 CAD TGFB3 PLA2G3 MOS TRDMT1 GGT6 CDC42 OAT NDUFAB1 B3GALNT1 IL1A BMPR1B ST3GAL2 SAT1 URAD IL12RB1 XCR1 MT-ND6 B4GALT1 IFNA14 DNAJB2 ALDH7A1 TH CXCL10 UBE2E2 PNPO ACER1 MAP4K1 PPOX EDEM3 PLA2G4A OCRL TNFSF8 UBE2G1 PIGK RPE CYP3A7 BAK1 INPP4A IFNA21 GNG12 PMVK ACMSD NDUFB3 DNAJB11 IL12RB2 RRAS2 PKM NR4A1 PPT1 ASNS GALNTL5 FGF2 KMO NME1 FUT2 ATP5PB CAT MGAT5 A4GALT IL1B PLA2G1B IFNA10 RAP1B MGAT4B PIGT ODC1 CACNA2D1 NDUFA2 UBXN6 PSPH LIPC PANK3 DPM3 MMUT PI4KB COQ7 GART CRKL TPK1 BCKDHA PFAS SI PGK1 ST6GALNAC6 NFATC4 PLA2G10 IL1RAP TGFBR2 UGT1A6 FH IL15RA G6PC1 SEC23A TYR NFATC2 CCR3 TKFC IL5 MT-ND1 NPLOC4 POLG2 CCR9 PSAT1 SMPD4 LAMTOR3 UBE2D2 IL4 XYLB IL15 ALG9 PIGY UQCRB UBE2J2 AUH CYP2C19 DNAJC5B NDUFV3 JMJD7-PLA2G4B MAN1A2 COX15 CSF2 POLE2 IL7R TNFRSF13B CCR5 BDH1 BTD DNMT3L HAO2 IFNGR1 UCKL1 QPRT DUSP7 POLR2G AGK CREBBP EXTL1 ALDH18A1 G6PD EP300 HRAS SGMS2 GDF5 CCR1 SOCS4 PIGN IPPK SPRY3 GCK IL5RA DNMT3B HSD3B1 DAO TNFRSF12A ATP6V1B1 HPGDS DPAGT1 HSD17B6 OGDH PGAM2 LTB POLR1D NDUFB10 LIPG LMAN1L NSFL1C SUCLG1 ATP6V1H PF4V1 CCL7 GNPDA2 PDGFRA NTF4 PTGS1 C1GALT1C1 IFNB1 UBE2D4 CXCR6 PAK2 NDUFA10 CYC1 INPPL1 CACNA1A SPRY4 GADD45A MTHFD2L CPS1 DCTD GMPS GAD2 EHHADH ENPP1 IL23A PLCB1 PNLIP AKT3 PTGIS ACSS2 GPAA1 UGT8 BPNT1 LDHC MEF2C CXCL6 PCK2 KIT TYMP IL2RA CYP2E1 SCP2 HSD17B3 AMH GOT2 SYVN1 ALOX5 UGDH GGT7 ATP6V1B2 CCL4 IFNGR2 CHSY3 TGFBR1 IL18R1 AK4 NANS PDGFA DHRS4 ME1 DGKQ POLR2K BAAT MAT1A UGT2B11 UFD1 SSR3 UBE4B ALDH1A1 OS9 GALNT10 PRKX IL13RA1 COX5B UBE2G2 FLT4 FAS SPRED2 DNAJC3 MTHFR IMPA2 PRODH GRHPR ACSM3 NDST1 PPM1A ANPEP CACNA1E ATP6V1E1 TNFRSF10A ARG1 RRM1 IDO2 GALNT5 PAFAH1B1 SPHK1 NSDHL IFNL3 SC5D TAB1 FLAD1 CYP1A2 AGMAT ACY1 PTGES PLCB2 PON1 ACLY PIK3CG NT5C IL4I1 POLR2L ATP5MG DGAT1 GPI ATP5F1E INPP5K ALDH5A1 CBLC PFKL DUSP1 GFUS PGM1 PIK3C2A MAP3K4 RELA SGSH NDUFB1 IL22RA1 EDA PLCE1 POLR3F HYAL4 TNFRSF19 AK5 SSR1 XDH ALDOC ST6GAL2 SOCS7 UQCRC2 ST6GALNAC3 TNFRSF1B VEGFA FGF21 STT3B CHPF CRYAB PGLS AOC3 COX6B2 PLA2G12B NDUFB4 IL6ST IL4R RPIA EIF2AK4 ADH6 ACSM5 NDUFA7 DNAJB1 HSPA1B ASAH2 GLB1 AKR1B10 IFNA4 INPP4B PGAM4 ABAT CANX KRAS CTPS2 GPAT2 AMPD2 CYP2C8 ATXN3 PTGES2 MAP2K4 DUSP4 COX6C FASN HSPBP1 NLK UQCR11 CYP51A1 ISYNA1 RDH12 CCR6 ATP5F1D QDPR MBOAT1 DDC CACNG6 ACSL3 RDH16 ATP6V1C2 B3GNT4 DPM2 CSAD CX3CL1 UQCRC1 MOGS IL3RA CHUK SPAM1 ST8SIA1 ACOX1 IL20RB BMPR2 HYAL1 IDH1 DUSP9 NADK UGT2B15 ACAA1 CYP4F3 PRIM1 ALDH1B1 ACVR2B UGT2A3 FBXO2 MBTPS1 PIP5K1B TAB2 SDHB TNFRSF10D SAR1B SEL1L PTDSS1 COX7A2 GLYCTK AGL IFNA6 MT-ATP8 LIPF NDUFA9 CXCL13 FGF4 BCAT1 SEPHS1 PLA2G7 PLD2 RPS6KA3 CDO1 AKR1C4 GALNS XYLT2 AHCYL1 POLR2J2 PTPN6 PPM1B COMT LTC4S MAP3K1 RPS6KA4 CTPS1 GALNT12 FBXO6 UGP2 TKTL1 PAICS HERPUD1 TNFSF15 COX7A2L ACVR1B CD38 NME4 HSD17B12 MAPK11 POLD1 ADPGK DUSP5 NT5C2 ACSM2A FAXDC2 COX7B2 STAT5A PMM1 TRAF6 CYP3A5 CRYL1 ALLC POLR2F ATP5PO MAP2K3 PAPSS1 CCL21 DDOST RASGRP4 AMPD3 ATP6AP1 BST1 CACNA1I MMAB NT5C1B IFNL2 NDUFC2 UCK2 CSF2RB DEGS2 PANK2 PON3 FUT3 PLCG1 GALNT13 GADD45B HAL GMDS TSLP DNAJA1 BAX DUSP3 PLB1 PAH GDA AKR1A1 TNFRSF13C SOCS3 EIF2AK1 PDGFRB ATP6V1F GCNT3 GAD1 ADH5 PIM1 HSP90AB1 ARRB1 PCYT1B CACNB3 CBR3 CYP4A22 RAC1 HLCS NOS3 ERLEC1 NDUFA5 ADH1A GBE1 PDGFB ARSB PISD PIK3CB ACOX3 NTRK1 GALNT7 NANP PLCG2 CBS NME7 SORD EBP HSD11B1 CCL3L3 ENO2 MAP2K6 GALNT9 CYP2U1 ATP6V0E2 NDUFB6 RDH10 ALDH1A3 FGF22 LDHAL6A PLA2G2F HSPA1A COX8C OLAH PLA2G6 DHCR7 WFS1 GALNT16 B4GALNT1 ACSL5 FGF1 SYNJ1 PRKACB MPL POLR1C PRKN PRKCA POLE ERP29 ATF2 VEGFD CMPK1 NDUFA12 PLCD3 GPT2 HSP90B1 CNTF DTYMK MAP3K3 SQLE UQCRQ TNFSF13B PDXP UXS1 ATP5F1A COX4I1 PIAS2 DUSP16 MAN1A1 ITPKA RASGRP2 CLCF1 MAPKAPK5 MAPK10 MPST DUSP22 UROS ACVR1 NDUFA8 SMPD1 STAT5B APRT P4HA1 NDUFS5 RAD23A CYP4F11 LIAS PPT2 AMDHD1 PANK4 ACAD8 MCCC1 RRBP1 IL1R2 IL11RA GH2 TYK2 PMM2 FGFR1 RRM2B PLA2G5 STK3 GGPS1 ACVR2A DNMT3A DUSP14 POLR1H ST3GAL5 HMGCS1 ADH4 PIK3R5 OGDHL PIK3R1 PDHB VEGFB HGSNAT TNFSF10 EIF2AK3 UQCRFS1 IL9R ATIC CCL8 ATXN3L UBQLN3 GALE HSD17B7 ALG5 SRF UGT2B7 MGAT5B CD40LG JAK2 PLCB4 ATP6V0A4 UGGT1 MT-CYB RASGRF2 GCDH NDST3 NT5E DLD PF4 DHRS4L2 HSD17B1 PPP1R15A IDI2 FGFR3 UBQLN4 MAP3K8 PIGS SVIP MT-CO1 STMN1 IDH3G COX10 RASGRF1 PDIA6 HPSE2 IFNE COXFA4L2 SEC63 TGFB2 TK2 CCL28 SEC61A2 CXCL3 SEC61A1 ACSM2B CS EARS2 ALDH2 DAXX PIPOX MGAT2 POLR3GL HIBADH LDHAL6B CACNG7 CALR SMS FECH EIF2S1 AHCYL2 MAP3K11 GUK1 IFNAR1 PHOSPHO1 MAPK9 ATP6V0B RFK NMNAT3 CACNB4 RELB KITLG CKM NAT2 DHODH HAO1 HSPA2 EXT1 HYAL2 CYP2B6 NT5C1A FBP2 HSD17B2 ATP5F1B B3GALT1 PIAS3 GALT CCR2 ATP12A PREB STAM2 PTDSS2 AKT2 SPRY1 ATP6V0C CASP3 MTR NDUFB2 NME6 B3GALT6 LPCAT4 IL17B CYP27B1 HEXA IL6 IFNL1 DOLK BCL2 CCL27 IDI1 UAP1L1 CMBL ST3GAL1 AGPAT4 FLNA INPP5B RAP1A ARRB2 IDH3A GALNT11 SUCLA2 GADD45G ATP6V1D FGF13 TAOK3 CNTFR POLR1E CYP2R1 TPH1 XCL1 CSF3 UCK1 DGKH NGFR HYI DMGDH MAPK1 IL10RB OTC PPP5C CXCL5 JAK3 ATP6V0E1 IL19 UROD MECR NDUFB7
Column: ppat.1006286.s012.xlsx-Fig_2C-4060
Caption: HCoV-229E genome RNA as determined using replicase gene (nsp8)-specific primers. See also S1 and **S2**  Contains data belonging to Fig 1C.(XLSX)  Click here for additional data file

Genes (178): IER5 ATF4 EPDR1 AAGAB MKRN1 APOL2 MAP2K3 PSMA6 PLK2 SRRM2 EDF1 EIF4A2 RPL26 MDFI PRR13 STARD7 ATP6V1C2 FKBP2 AP1G1 PRR15 BLVRB PLEKHG2 TRAPPC5 HSPH1 ZNF557 TUBA1B NUCLEOLIN PLEKHG3 VSIG10 EIF3B CEMIP2 FXYD5 HSPA1A SQSTM1 RCL1 ANXA2 MDM2 PSMB3 AP2S1 PTP4A1 SLC7A11 CXCL1 SEC61G C19orf33 FBXW11 EIF1 SH2D5 NABP1 RPS15 RAN ALDH3A1 HINT1 SPINT2 RBFOX3 TNFRSF10B TNNT1 ATP5MC3 GSTP1 MAT2A LEO1 TRAPPC1 PIM3 TUBA1C STRAP YWHAG NFKBIL1 NPM1 HERPUD1 MAN1B1 NONO TRIB1 TNFAIP2 DGKD ZNF428 MIDN WDR1 G3BP1 KLHL21 POLR2L FTH1 S100A10 MANF RAE1 ADGRL1 CFL1 TUBG2 NDST1 BOLA2B OSCAR S100A4 ZNF460 TPM1 CRIP1 MCRIP1 TERF2IP S100A13 EML4 HSPA1B METTL26 SRSF3 PPP1R14A ZC3H4 SACK1G CTTN ATP9A LENG8 BBC3 RPL8 BCL2L10 DCBLD2 VPS18 IER2 RAB21 CPLX2 HSP90B1 ARL2 PAFAH1B1 CNTNAP3B KAT6A DCUN1D5 DERL1 RNF32 TRMT112 HSPBP1 S100A11 EFR3B PICALM HMGN2 APRT GDF15 PPIF SLC39A4 PFKL TRIP12 LGALS1 NKX2-5 TYMP UBC PAXX HSPA6 HSPB1 SEC24C PSMA5 TCIRG1 BZW2 SCD KRT83 TSFM QSOX1 RCN1 SDF2L1 AMOTL2 KRT18 CXCL5 PKD1 HMOX1 CBX5 EEF1G INSIG1 MORF4L1 ATP5F1A EEF1A1 PTPRF SMN1 ENTPD6 NAA38 SNRNP70 ODC1 ETFB SMAD3 MAPK6 KHDRBS1 PPDPF CSNK1A1 KLF6 CNTNAP3 RPS16 ATP5ME
Column: ppat.1006286.s013.xlsx-Fig_1C-Unnamed_1
Caption: values and the components for all KEGG pathways of Fig 2C are shown in **S3 Table**  Contains data belonging to Fig 2C.(XLSX)  Click here for additional data file

Genes (251): SPDYE2 PPP1R9A MAFB CXCL1 C1S TNFAIP3 TMEM170B ATF3 RNF43 HSPA2 SLC48A1 MLKL THRA FANCB PPP6R1 CDH1 FAM209A H4C15 SLC6A16 H1-0 DCBLD2 CALML4 CCN1 PLAAT4 ZDHHC11 VIM TUBA4A SHROOM4 LRRC2 DNAJB9 CAPN2 NEURL3 FGL1 DUSP1 NUDT16 SYNE1 UHRF1 JUP FAM111B ICAM1 CCL5 EFR3B KRT8 H4C1 DPP9 NOTCH3 PELI2 CES5A ATF6B DDIT4 H2AC8 PEX39 JAK3 H4C11 PYGL PNRC1 UNCX KCNMA1 PPP1R15A CD44 NAV2 FCGBP IGFBP1 C1QL1 SAT1 IFIT1 H4C6 PPDPF CD86 CACNG6 LTB FOSB CENPI H4C8 CLDND2 CPNE7 LRP8 PLAAT3 DDIT3 ASMTL TRIM31 CHRNA5 UBOX5 PLK2 ABL2 TNFAIP2 PAMR1 PLOD2 GDF15 EGR1 MT1A LAMC2 DARS2 PPP1R14A CTNNBIP1 SLC6A14 TAF15 HSPA1A SPNS2 MORN4 A1BG TGM1 CCL2 H2AC12 PMEPA1 HSPH1 RIBC2 SERPINE1 GADD45A TMEM37 ZNF165 FA2H CDKN3 H3C15 HKDC1 ZBTB43 PHLDA2 CYP4F3 MT1E PLEK2 SLC2A14 NPTX1 KLF6 MRPS9 SMC1A RND3 IL6 CCDC106 FGFBP1 TGFBR3 NCOA7 PTHLH MT1B IL11 FECH MT1H H3C2 FDXR CRTC3 NEURL1B BHLHE41 ASB2 BDNF HMGA2 ENHO RBL1 CHKA H2AJ LY6K LXN C1QTNF6 ALDH1A3 POTEF PDCD2 VPS18 CNPY2 RELL2 HSPA5 ALB PODXL CNR2 MT2A HERPUD1 H4C12 COL7A1 ISG15 RHBDF2 C11orf71 ZNF469 NREP BEX2 TPM4 KRT4 FAM117A PDZK1IP1 FADS1 BLVRB VGF SFRP1 LYRM9 HAS3 ABCC6 POLA1 CARS2 CNTNAP3B DPM3 CLEC11A ADSS2 CXCL5 IFIT2 RAD23B CLMP MX1 GLUL SLIT3 GGA2 CRAT SSH2 FOXN3 WDFY3 HERC4 BMPER TFF1 ZNF226 HSPA1B PTTG2 SYNGR3 CRYBB2 OXTR NBPF10 PDK4 IFITM1 APOH MGST1 C11orf96 AP1S2 AHNAK UNG TPM1 SBSN UCP2 FICD BAIAP2L2 GON4L DHRS3 BMP4 INSR NRP2 NT5E SGSH RASSF10 ANXA5 PTTG1 PPP1R3B SERPINB1 PTGS2 ADGRG1 ALDH3A1 RBFOX3 C11orf86 HMOX1 DUSP8 IL4I1 FST EXOC3L4 TGFBI ATP6V1C1 TCN1 GABARAPL1 NGEF NUPR1
Column: ppat.1006286.s011.xlsx-Fig_1A-Unnamed_1
Caption: h p.i. and 239 genes at 48 h p.i. (Fig 1A, upper panels and **S1 Table**)  Contains data belonging to Fig 1A.(XLSX)  Click here for additional data file

Paper: PMC5386326
